Paper: PMC7979918
Source: Rummagene, which extracts columns of genes from supplementary tables. Genes are given as human symbols even where the study used another organism, and not in the table's order.

Column: 41467_2021_21778_MOESM10_ESM.xlsx-Figure_4g-Figure_4g; 41467_2021_21778_MOESM10_ESM.xlsx-Figure_4g-post_zymosan
Genes (6): CXCL10, CXCL1, CCL5, CCL2, TNF, IL10
